Gene lists read by software from the paper's tables and supplementary files (Rummagene). Names were converted to human gene symbols, whatever the organism studied; row order is not kept.

Genes (7): C4A C3 C6 C2 CNR1 C5 CNR2
Column: 41467_2024_49628_MOESM1_ESM.pdf-29-C1

Genes (8): C6 C3 CNR2 C4A C5 C2 CNR1 C7
Column: 41467_2024_49628_MOESM1_ESM.pdf-29-C2

Genes (5): C4A C6 RLN2 C3 CNR1
Column: 41467_2024_49628_MOESM1_ESM.pdf-29-Unnamed_0

Paper: PMC11189923
